Source: Rummagene, which extracts columns of genes from supplementary tables. Genes are given as human symbols even where the study used another organism, and not in the table's order.

Genes (1551): TALDO1 GTPBP1 CCT3 PPP4C ICE1 TNPO3 PHF1 DBI RPL12 CBX1 CHKA DYNLT1 AIFM1 FNTA POP5 PRIMPOL WASHC3 NUP88 ABLIM2 ETV7 PTBP1 DMXL2 DNAJC7 TXNL1 SEMA3F HMGN4 RNF4 ALDOA CHD1 SNRPE MRPL42 USP13 VEZF1 CLPP DEPDC7 GALK2 ASS1 SSR4 GLG1 PDIA4 ARHGAP29 FAM107B SDC2 NUCB2 TM4SF1 KRCC1 H2AZ1 MED7 TNFSF10 VDAC1 TKFC SOCS2 TNPO2 RPL29 WSB2 UNC50 CCNG1 NR1I3 OGT CYP51A1 NR1I2 KCTD6 H3-3B SLC37A4 MTSS1 SFT2D1 JMJD1C NAA38 CALR DPM1 OTUB1 NDUFA2 SLC33A1 FBP1 RPLP2 SERBP1 PCM1 CNDP2 SYNCRIP MPLKIP DUT PHF20 SMO SPEN MATR3 METAP2 CTNNB1 DNA2 DCTN3 OGA ATP6V0E1 FKBP3 KLHDC2 MRPS17 TFE3 ZFR SSR1 MRC2 AK3 IKBKG AGXT ACSL1 ALDH8A1 PTPN3 RPS7 NRIP1 TBX3 UAP1 RPL10A SRSF3 GLS2 SON SLC30A1 SP3 TBC1D8B SNU13 TOM1L1 RPS19 RPL14 EMSY TXN CDK13 PUF60 GNG5 TSPO ABHD17A NIPBL NAA25 RPS11 CSRP2 USP16 NSDHL F2 IL6R JOSD1 DCN RPS2 PDGFC SOCS6 TUBB SREK1 ROGDI EMC2 FCGR2C ELF2 POLR1D FABP1 RPL23A ATG3 PABPC4 TPT1 SLC45A3 RHPN1 HSPA8 PBX2 HDAC2 UBQLN2 RPLP1 NAA30 SEZ6L2 COPS4 INHBC SCOC ATP5F1E PPP2R2A GK3 LIMD1 TUBA1C IPO8 CLIC4 HSPE1 REEP6 RPA3 FOXN2 GOT2 ABLIM1 PTBP3 ARSB PELI1 SRSF2 KIF1B SUCLG2 OSBPL8 TMED10 APOB DGCR8 ENOSF1 C4BPB MAT1A NDUFV2 C5 PNISR NAPA SAAL1 CREB3L2 ETV1 DOHH CPS1 SLC25A20 RPS16 NDUFB11 TNRC6A CHD2 SKIC3 GCDH ALKBH8 PTGES3 EDEM3 ALDH7A1 MTDH FAHD2A IGF1 U2SURP UFL1 RPS9 KCTD3 A1CF RETSAT PFKFB1 UBE3A C6orf136 HSPA9 SLC39A9 EPB41L4B UBE2E1 CLSTN3 A2M STEAP3 FYTTD1 LRPPRC ATP6V0D1 ABCB10 ZNF7 MAP2K7 ENY2 MGLL RPL27 SNRPD2 ECHS1 SLC31A1 CHMP5 ERH HYOU1 FCGR2B H2AJ PARP1 UQCR10 GOLGA5 ALG5 RNF20 VEGFA TRIM44 PTEN BRI3 TRABD TOP1 EEF1B2 CSNK1A1 ANKRD13B TGFBR1 BRD2 NDUFA6 PDIA5 PSME4 ATF2 SULT1A1 RBM25 SLC35F5 APOC4 SHLD2 ATP5PD FUBP3 NNMT ANGEL2 CYP2E1 EML2 PSMA5 MSH6 SMDT1 TUBB4B ZNF776 SNX2 PURA RINT1 PPP1R1A VPS25 ATP5F1C NDUFA13 SCAND1 CNIH4 NSFL1C HSP90B1 POMP ELL2 SUB1 RAB5IF PSMA6 ANGEL1 PRKAB2 SLC30A5 NRG1 RPL18 ATL2 APOC3 CBS GANAB SEC24D POLR2J2 MBL2 DDX5 COX7B HPD KLHL14 C6 RAB2A ARID1A FMO3 DGUOK ERG CYP2A6 SRSF1 RANBP9 ZNF518A RPL4 SLC38A4 PGM1 LSM7 PSMD3 RCHY1 MGST1 ZNF12 PSMC2 ATP5MK SNX14 NDUFB5 UBE2G1 RPL17 C5orf34 RAP2C HINT1 ASF1A CDC16 AADAT PSMC3 RICTOR DDX1 ZNF770 CHMP2A DDOST FBLIM1 IPO5 WWP1 LRRFIP2 AKR1C4 SHROOM1 TMEM14B COX7A1 BAG6 NDUFS1 CSNK1G3 TPM1 GSTO1 DCXR SGPL1 MRPS16 EIF3K MEPCE STAG2 MKNK2 TAF10 MSI2 DDX17 USP14 AZGP1 ORMDL1 TPPP SAR1A RTP3 XRCC1 MTMR4 NSA2 HSPA14 URI1 ARHGAP5 NT5E TMED5 CCT2 ARAF RPL10 SMIM7 OTUD7B LIFR BANF1 MCL1 DDX54 XRCC5 LGALS8 RPL36AL YME1L1 WDR1 RPP40 HOOK1 PGK1 HSD11B1 RPL37A DENND10 FAM162A SLC39A8 CDH2 PSMG1 RANBP10 LRRC40 PQBP1 ADGRL2 GSTK1 TMEM256 HPN ZNRF3 BUB3 PPP6C ELP5 TMED2 TOMM20 CES2 RYK GHITM C8G TGOLN2 TUT4 MASP2 DOLPP1 G6PC1 PIK3C2A LACTB2 KCNF1 IMPDH2 RPS5 FDPS RPN2 BLOC1S1 ANP32B DARS1 NELFCD TMEM25 RAPH1 CRIPT NFIA PLPBP HNRNPD EIF5B UQCRH CPSF3 LRRC58 ACP6 RFFL CLPX CCT8 CHURC1 ZNF655 SDC1 EBPL NOL11 COQ9 FMC1 HMG20A PPP2R5E CWC15 RBBP7 RPL23 MLLT10 ATP2B2 ZC3H7B SNRNP200 HACD2 TMEM39A RARS1 SUPT20H GLOD5 YWHAQ ZHX1 BGN SKP1 INTS8 ACACB TRIM38 GNAI3 SEC16B PIK3R4 STARD10 TFRC PPP1R12A ATRAID UBXN4 GAMT HBS1L APOM ACOX2 SEC24A AK2 VTN COX6A1 BMAL1 DOCK4 ARK2N UBE2L3 NDUFC1 SS18 IGFBP2 ATP5F1B RPL13A AR GNAQ ZNF638 SEC11C MTARC2 THNSL1 CAPRIN1 CPSF2 PPARA NR1H4 RPL9 ABHD13 CNN3 RNPC3 ZNF644 NIPSNAP1 SELENOS BTF3L4 GFM1 PDCD4 CHTOP PHB1 DDRGK1 CA8 CALM2 ZNF207 CDKN2C EP300 TOP2B STARD4 HACD1 BHMT2 HAGHL COL18A1 CCNL1 SLC35A5 DNAJA3 TUBB3 MYCBP2 ANP32A APP MYDGF BCLAF1 MPST PPP2R5C RTP4 EIF4ENIF1 ARFRP1 SNX7 HELQ IL1R2 MGAT2 DHX15 TRIM4 C1R FMR1 DYNLL1 PMPCB FASTKD2 NDUFA1 RPL21 NDUFA11 EIF3E EIF3D HLF PSMB7 PDLIM5 KMT5C WDR45 ENPEP LPIN2 ASGR1 SRP14 TTPAL NAXE SRSF9 RPS27 ALAS1 FRMD6 CES1 PHLDB2 COA7 CHCHD10 PCTP PNKD SSR3 SDHB CAMK2N1 SRSF7 SIGLEC8 MRPL32 ZNF148 PKN2 LARP7 G3BP2 PAH CHMP4B ABCC2 AFP KARS1 NKTR AFM NACA UBE2D3 ITIH3 NF1 MPPE1 GOLGA4 HLA-DRA KPNA6 KANSL2 TMEM126B DOCK7 RAPGEF5 YBX1 CDC26 PBLD METTL5 DNAJC3 RC3H2 SCFD1 RGS13 GLYAT RHOA TUG1 GPAM UGT3A1 ALDH3A2 MIER1 PSMA3 ORC4 MBNL2 GSTA1 SMPDL3A PSENEN UGT1A4 YWHAB ANKRD17 KPNA3 PPP4R3A NAGS ARIH1 GNAS GRB14 HIBADH ITM2B ILRUN EPHX1 RBP1 TMEM176B HPGD KLHL28 RANBP2 MOB4 ANXA4 REPIN1 LAMP2 CNPY2 UBE4A OSTC ATXN10 NDUFS3 MACF1 ENPP1 BCAR3 CCPG1 UBLCP1 MAGED2 MTREX GRHPR SRRT RPS6 TENT4B GNMT TMT1B SLC25A6 COQ5 NFAT5 ALAD DESI2 SLC50A1 C6orf62 MPC2 GTF3C2 ITPRID2 GYS2 WASHC4 DICER1 BTF3 GORASP2 PRX ERP29 IGF2 CSDE1 ETFA DNAJB4 ARF6 LCLAT1 ACSM3 PGRMC1 COX17 EPHB4 UBR3 IL1R1 BLMH RTF1 PUM2 TFR2 CNOT1 BIRC6 PAN3 TAMALIN SULT1A2 ANAPC4 DNMBP PSMB4 RPS8 FNDC3B ARIH2 SERF2 MIF AKR1C3 CAT CYP3A43 C1D SEC22B AQR PRKACB ACBD5 RPL39 HIBCH HECTD1 NDUFB8 SNX1 DUSP12 ZNF706 SSC4D MRPL47 COPG2 KCNT2 TRIP4 PSMC1 STT3B VCP SERP1 CEBPD RPL28 ERP44 COL3A1 LMAN2 PDIA6 XRCC6 SLC30A7 IKBKB CASP1 SRSF5 ADH4 RTN4 ACTA2 SNX3 TCP1 RASA1 CARMIL3 DHCR24 EEF1A1 USP1 MMUT RIOK3 KCNJ8 CSK MFF RPS24 VPS28 PON2 EIF6 RTN3 SERPINA1 SCARB2 QDPR IVD FAM114A2 FRA10AC1 ARPC2 ACAT2 NEK6 SLC6A1 AKR7A3 DDX18 ELOB SERINC1 AKTIP USP10 SEC24C DHRS3 HSD17B8 CIBAR1 ARL1 POLR3K KMT2E RPL34 RPS23 PRPF39 ATP5PF PFDN5 AUP1 NR2F2 CELF3 KRTAP4-7 TUFM RAPGEF2 ERF MRPL23 PCNA BTG1 TTPA ESYT1 RPL22 TUBA3C TMEM208 RAC1 PEMT ILF3 DDX3X NEMF ALS2 CPLX3 CIPC APOA5 KPNB1 UBE2Q1 ARPC5 PABPN1 TNPO1 ANXA7 MPDZ PPIB ROMO1 WDR13 TANK PICALM HSPA5 ZBTB35 RPL35A ECPAS SORD APOL2 ESD DLD CYP2C8 MAN2A1 VAMP8 GPR34 CAP1 HIGD2A PPIG CDO1 RPS14 LYPLA1 TIAL1 PRKAR2A CYP2C9 CNOT2 KGD4 LUC7L2 RAB6A ACOT6 HEBP1 TST GPT ACOT13 GJB1 PARP2 EIF2S2 ITPR2 ADGRG6 NDUFB7 AKAP1 CENPV GLUD2 SRP19 MAGOH RPL6 APOH HLA-G PIAS1 SGMS1 CTR9 SMAD5 VKORC1 PPT1 UTP18 DAD1 HIGD1A ARPC3 ZRANB2 PRPF18 RPL7 MFHAS1 CAST HNRNPH1 CANX HPX PLG RB1 SUMO2 RAB7A TRAPPC4 PERP RBM12 RPL37 LSM5 RAB3IP TIA1 ATAD2B PRICKLE4 ERLIN1 FAF2 UBA5 RARRES2 TMX1 PSMD1 COPS6 ITIH4 LEPROTL1 SLC25A27 NRBP2 PTCH1 MTCH1 APCS COMMD1 AOX1 PZP GOLGA7 CETN3 SPOP CAND1 LONP2 KRT18 FKBP11 TPI1 SHMT1 AP2S1 VTI1B RPS17 ZDHHC20 SULT1B1 CDK2AP2 GSE1 RPS27A ZNF277 XBP1 MEST PHF20L1 GATM CALM3 TM9SF2 FBXL4 SLC71A1 NFIB EIF3A ORMDL2 ZFP36L1 MRPS33 GABARAPL1 CIAO2A MRPL43 MCFD2 COPB2 WAPL MCCC1 PI16 ATP5MG F11 HSPA4 APOA2 DNAJA1 ANKHD1 MRPL37 RPS6KB1 MASP1 FBL HYAL2 CD46 AGFG1 TMEM258 MDH1 MAP3K13 GTF3C6 REEP5 CYP3A4 FBXO11 GDA APOE ATP7B PPM1D KDM2A IGFBP5 SMAD1 CHD9 WDR5B ETFDH UBC CYP3A5 LAMTOR2 HNRNPDL MED13L GDI2 GCK IRS1 PLS3 SLC44A1 EGLN1 FETUB TOR1AIP1 ERBB3 SRP9 PBRM1 LUC7L3 ZNF622 FMO5 RNASE4 USP19 TFG ZCCHC2 FUOM CYP2D6 RABEP1 NDUFAB1 COX7C CZIB SRP72 CFH TAGLN CSNK1D MLEC CACNA1I EPS15 MRPL16 RUFY3 RPL11 CELF1 CYP3A7 SEMA6D CNOT7 SPRED1 CYP2B6 TCEA3 ADNP FNBP4 OXA1L RPS10 CFDP1 R3HDM2 AUTS2 MCTS1 LIN37 KRAS SEC61G PSMA2 SUMO4 NUCKS1 PPP2CA ACMSD AHCYL1 RPL7L1 RPL32 ANKIB1 DENND4C PUM1 MTCH2 FAM120A AGTR1 PTPN12 CLTA RNASET2 DCAF10 BLVRB PSMB2 RBP5 SF3B1 TIMP2 ACTL6A NDUFS8 C1GALT1C1 TMEM106B TMEM245 ZBTB34 ATXN7 SMARCA5 MTIF2 ACTR10 BUD31 FTSJ1 HMGCS2 ABI1 RPL19 RALA CPB2 ACY1 EXOC5 DHRS7 CRLS1 DNTTIP2 FBXO44 PCMT1 SEC23A NUDCD2 SF3A1 MEIS2 RYBP HELZ ZC3H7A TAF1D PECR ILK KHDC4 ACTG1 MYO5B FNDC5 GAPDH YIPF5 COPS8 CYP26A1 SH3TC1 IQCC HDAC7 EEF2 ZNF281 CREBBP MRPL11 UQCRFS1 COX6B1 MRPS10 RAPGEF6 XDH RPS15A UQCRC2 TSHZ2 HGFAC NFE2L2 SMARCC1 TFPI ALB SPART RPS25 FOXN3 CHD6 CDC42SE1 CAPZB MCAM ATP5F1D KIAA0232 FAABTP TAF9 IKZF4 SSB NDUFB10 UQCRC1 ZNHIT1 FTL SCN1B MRPS18B STRN3 USP15 CHST13 SEC23B CDC5L PCNP SOD1 TRMT112 SET PPP1R3C GOSR2 RPS3A PDZD8 BNIP3 JTB KMT2C HS3ST3B1 GPRASP1 VARS2 ZCCHC10 ACVR2A ANG CDC27 MLXIPL TIMM10 FAF1 TNRC6B HAGH RAB14 PAIP1 PSMD4 RRAS2 CRY1 MTM1 C1S MAF STOML2 ACOT4 PCCB TSPAN6 RPL41 ATP5PO FDFT1 EHMT1 SLC35B1 GTF2A2 FUT7 CISD1 SLC16A2 MRPL46 HSPB1 PEBP1 SRPRA PTP4A2 TJP1 APOC1 NOL7 EIF1 TMBIM6 RCOR3 NNT TCF12 PCBD1 PAPOLA HNRNPU NOP56 SERPINC1 MAP4K5 SEL1L BAZ1A EID1 LGTN RRM1 ALDOB DHX30 TIMMDC1 CHERP TSKU DNM1L OXSM ONECUT2 PRPF40A PSMA7 CCDC47 CTH APOC2 CFL2 LTV1 TMEM123 MTMR12 ANAPC10 RPRD1A CCNI GNL3 TTC32 ALKBH7 ATP1A1 ALG13 COX4I1 MARF1 TDO2 BMPR2 SCYL3 TBL1XR1 BCOR PCBP2 NUDT21 LRATD2 TMSB10 CXCL12 DCAF5 COX6C IVNS1ABP TPR MICOS13 BCCIP SDHA ST13 SLC17A1 CRIM1 LPGAT1 EIF3F PCBP1 PGCKA1 DNAJC19 YWHAZ ZMYND8 MGAT4B SLC35A3 FH TLCD4 MYL6 SCAF11 TMEM70 NOC3L IDH3G PDCD10 VPS29 PSME1 DHRS4 RBP4 PRP4K RSBN1 CHCHD1 NECTIN3 UBR5 TATDN1 PSMD12 CCNC TUBA1B OTC RLIM IDH3B RAI14 MCC LSM6 PAN2 HOXA5 PPARD POLR2E MRPL53 NDFIP2 TIGD2 KRT85 FGA ABHD3 OSTM1 COPB1 ST7 MAPK1 DNAJC21 CAPRIN2 KDELR2 ACSL3 CALD1 HSP90AA1 WDR41 RNF13 QKI PRELID1 AIMP1 COPS5 IARS1 EEF1D API5 GRSF1 PLPP1 EMC3 LSM3 MYO1B MYH10 PXMP2 FXYD1 UBA1 CBR1 LMBRD1 TRIP12 NCOA6 PDIA3 F10 DCAF6 RPS29 RACK1 NECTIN2 RPL13 APPBP2 SURF1 ATG5 ZFAND2A NMNAT3 TF NARS2 SELENBP1 EIF4E NONO NDRG2 PYGL UXT NEK7 KRR1 CUL1 CORO6 ONECUT1 PPA2 CNPY3 GCHFR KLHL15 MRPS18A ETF1 PRXL2A SLC35C1 NOP10 TRIM28 CSNK2B EPC1 CSNK2A2 NIPSNAP2 WIPI2 WASL SENP6 HIKESHI HADHA CFHR2 CALM1 FGB LARP1 CD81 HNRNPH3 TVP23B PDCD6IP MEF2A SH3GLB1 RAF1 PPP1R3E MCRIP2 FNDC3A DPM3 SETD5 C11orf58 CD276 SULT2A1 MKLN1 KTN1 PSMB1 RNF10 TDP2 NDC1 NDFIP1 MRPL14 ALDH6A1 CPNE3 FGG ETNK1 ATP6V0C SRRM1 PSMC6 CLIC1 ZXDC RNF145 GABARAP COPS3 IMMT CXXC5 MRPS15 PHB2 NDUFS4 RBM26 EPRS1 CLTC ATP5MC3 HMOX2 PSMA1 CCT5 OAZ1 CHTF8 SEC31A SMARCA1 RBM39 ANP32E AKIRIN1 COPZ1 AKAP8L CYP4F2 BDP1 PHIP KIAA2013 LEAP2 MBNL1 PRPF8 YAE1 KANK2 HUWE1 SUN1 BPTF TDRD7 RAB10 MRPL27 TTR EIF4B RPS12 HSDL2 SERPIND1 PIKFYVE CREBZF PLAA HECTD2 NDUFA5 GPX3 CIAO2B AKR1C2 EIF4A1 DRAM2 NDUFS2 ABHD14B F5 MBD2 GPI NADK2 TMEM147 CTBP1 CLPTM1 VIL1 YY1 AKAP9 PSAT1 SLC25A11 ESRP2 SERPINF1 MCEE RIC8B PTPN11 GLRX3 CEP170 HLA-E EEA1 VIM TCERG1 PI4KB APOA1 CPOX ACTR2 GRK1 HHEX FDX1 PLPP3 UBA52 KRT8 HDLBP CSRP1 STAU1 AQP9 LAMTOR1 RPL24 RND3 B2M RPL35 FIS1 PGLS ZC3H15
Column: 1743-422X-6-20-S4.xls-pre_liver_notblood_re-Unnamed_2
Caption: liver and in blood for the virulently-infected monkeys (Figure 1; Additional Files 2, 3, **4**)  Additional File 4Lists genes from the Venn diagram of Figure 1in the form of 2033 probe sets. "Pre" means they were expressed in the pre-viremic stage (day 1–3) in liver, but not in blood  Click here for file

Genes (1767): CASP12 NCK2 CCND2 MIS12 PIP4K2A ITGA2B CDIPT BLNK P2RY12 MPC1 BABAM2 COPS7B IL18 KLC1 TBCB DIMT1 LBH MT1H PTGS1 RAB6B BRD2 DOT1L TUT7 AGA LIPA CRYL1 FLI1 IP6K2 TPD52 DST HMCES RHOT1 GJA1 SMAD2 VPS52 CDC5L CYLD BLVRA MTHFD1 CD8B FEZ2 ATP6V0E1 HERC6 AKIRIN2 STAMBPL1 SMARCA4 WASHC4 DNAJC1 TUBB DENND1B GTF2H4 CD47 SCHIP1 FLNA PHLDA2 CD44 DDX46 GP1BB SUMO3 LATS1 RNF39 STAT3 PRKAA1 CCNY MT1X RPL37A NFE2 SDCCAG8 ARHGAP9 RGS1 AASDH GCN1 HMGN3 AMD1 DDX5 PRKX ARHGEF12 SLC18B1 GRN UBE2H H2AC6 ZFAND5 SAR1A GPKOW TMED5 ATP2B1 EGR3 TOX4 AMOTL2 GFM2 CTNNB1 CYBB PHLDA1 WDFY1 NDUFAF5 EXOSC3 C6orf136 CRISP3 RNF146 ANKRD10 CD69 MAD1L1 PTPN12 GMPR HLA-DPA1 PNN TAB2 CDC42EP3 ANKRD26 MYO5A NIBAN1 SERPINB2 PAQR3 PLAC8 H2BC12 PTTG1 LILRB3 ACTR1A PRIM2 TBCE CDK11A MAN1A2 UTP3 ALOX5 SON RPL15 SLC66A3 CCNL1 BCAP29 NSF HMGB1 ACAA2 ARF4 ELK1 SESN1 EIF4G2 TAGAP YPEL5 EPHB2 UBE2J1 SERPINB1 CAMP P2RX5 EIF2S3 ZFP36L2 IRF7 SMU1 VTA1 ISCA1 DYNLRB1 DEGS1 SYK SLC38A2 FAIM CLEC4G KMO PLCG2 PLAGL1 HES1 ATP5MF KCTD12 ARL6IP1 INSIG1 IKZF1 CCNA2 EXOC5 CCNI ERAP2 WRAP73 NIPBL DTWD1 RPL23 SNRNP70 TMEM165 EXOC6 CD84 EVL NSMCE4A RABEP2 NMRK1 MYL4 HDHD2 DLG1 RSBN1 PLXNC1 MAP3K2 PSMB9 AP1S1 ZRANB1 MITF TNFAIP1 TENT5C NFATC3 MED30 LTN1 CERS2 GCLM RAP1GAP2 MAFF TXNDC16 SP100 DDX6 MED21 POLK PIGP PXK LPIN1 SNTB2 TRD SLC39A6 PDE4DIP BTG3 DNAJB4 TIA1 SSBP3 CSF1R STAT1 FCGR1A CPSF6 RASGRF2 NKTR NAP1L4 SERTAD2 PRDM15 SNAP23 HCAR3 TIPARP FLVCR2 ACAP1 TADA1 CYP1B1 BKGD COX17 CAMK2G DDX3X SLAMF7 NSD3 IER5 OSER1 PBXIP1 ZNF614 UBE2D3 SLC35D2 HIPK3 LILRB2 TRAM1 MACF1 DUSP2 SIGLEC10 TSC22D3 WASF2 AP4S1 DYRK2 PSMD5 SKIC8 TXNIP GALNT4 UBE2L6 MALT1 SCAMP1 NEDD1 FCER1A CLEC7A RHOQ CMTM3 GDE1 GTF2H1 DDX24 ETV6 TRAFD1 CHD1L HNRNPUL1 TBC1D8 CD274 EPB41L3 ZFP90 ARPC5 TMEM97 INPP5A GPBP1L1 POLR3B CDC42SE1 PDE5A APLP2 CDK2 ARL6IP5 OAS2 VMP1 PDRG1 LIPT1 TXNL4A RHOC PGBD3 FKBP1B CPNE1 HNRNPM PAF1 RANGRF TRMT10C MRPL43 ZAP70 BNIP3L DDX18 MALSU1 C5AR1 SKAP2 RSU1 RIGI GP1BA THBD PTBP2 SNX25 ING2 FCRL3 EWSR1 NIPSNAP3A CTSB RBM22 PPP2R3C BBLN CBX4 MT1G ZNF256 CHIC2 PDGFD TTC19 SPCS1 DCUN1D1 TAL1 PPARD ZSCAN32 FBXO9 SUGP2 NASP ZC2HC1A ITGAD ARL4C MAPKAP1 UBE2V2 NSFL1C MPHOSPH8 SERTAD1 CYSLTR1 LENG8 TOP2A BCL2L11 TNFAIP3 PFKFB3 TESPA1 GRIP2 APTX SMARCA5 RPN2 FAM120A RAB40B MYLK ZBTB24 SRRM2 S100P RSAD2 STRBP PF4V1 CTDSPL2 MMRN1 FAS ATP11B MKKS PCSK6 IFI27 TFEC KLF10 WASF3 CD302 HPSE PDHX PHTF1 GTF3C3 GNAS H2BC5 SERTAD3 TOX MAPK8 PCLAF SRSF1 EPC1 TMX1 TNFRSF25 MBNL2 FAM53C ATRX PSME4 ANKRD6 GBP1 EIF4G1 SMIM3 BPGM CCAR1 HLA-F TTN ZNF512 ACIN1 CDK7 PDE7A NET1 CEP70 LTB FAM177A1 ACACB FPR3 VAV2 IL37 EZH2 ELOVL7 TGFBR2 PRDX6 RFX3 BRMS1L KBTBD3 MKRN1 LGALS1 CDKN1C GPR34 MORF4L1 ARRDC4 ITFG1 POLR1H WDR33 SLC38A1 MBNL1 BHLHE41 SINHCAF SOX4 CDK6 MATR3 PSMF1 NSD2 PTS RAB27B CEP295 TRPV2 MLXIP GOLGA7 LDB2 CUL7 PWP1 ICAM2 CREB1 PCCA KDM5C SLAMF9 MCTP1 ITGB1BP1 CRKL RALY JAGN1 PHTF2 HNRNPA0 HEBP2 KLRK1 GPS2 IGFBP7 CCDC80 ATAD2 PSPC1 SMC2 EGR1 RAB18 KLHL2 CCM2 SNX10 LILRA2 RIPOR2 GRK6 HECA LHFPL2 IDO1 WBP2 BCL2A1 SLK DDX17 NT5C3A SNRPB NXT2 IFT52 FUBP1 LCN2 REV3L GLCCI1 JPH3 NCOA4 ZNF394 AASS DNPEP STK35 LDLRAP1 CD79A PPP2R5E UBR5 JAZF1 CLEC2D RBM8A NAPRT GAS2L1 CSTF3 PRDM10 GLE1 ZNF281 SKI SPTBN1 FCER1G BST2 TRAF5 HERC1 CXCR4 BBX SPRY2 ZBTB25 STK38 MNS1 PLEKHA5 EBF1 DDX10 HIPK1 PGM2L1 SHTN1 PICALM LITAF NFATC2 DHX30 ASF1A OLFM4 DHRS9 THEMIS DBNL LCK PAQR8 MLH3 RNF38 PNISR ZBTB1 IRAG2 ATG5 TMEM260 ABTB3 USP11 HBEGF CEP68 GM2A CLASP2 EPS8 PURB NCAM1 IL15 CACNA1A PIGK CYP20A1 CFP ETF1 EIF2B4 RIN2 PHACTR1 TRAPPC10 CREM PF4 MED23 SLAIN2 ZNF567 NUP160 VGLL4 KHDRBS1 USP25 APEH ATM RHOB NRBP1 MLLT6 CALD1 SP1 TSN DDX20 USP48 ILKAP CA1 CX3CR1 MSI2 DNM3 ENO2 TFRC GCNT3 PAFAH1B2 TMEM185A HLA-DQA1 HIPK2 TRA2B UBE2B SAMD4A GMNN CHMP5 CREBZF IRF1 KLHL8 AIP BCL11B HACD3 RNPS1 PTMA SRSF11 CCDC6 RAB11FIP1 CYBA NRG1 SMC4 SPRR4 RALB BCL2 MRPS25 RAB3D ADRB2 SAFB2 HLTF NAB1 HELZ2 PPID SNX5 SUPT3H KLHL11 HAPSTR1 CUL4B SIRPA SCOC NCOA2 FYN AP5M1 ESF1 CALB2 FCRL5 PHKB TUSC3 NUP37 ANTXR2 ADA2 ZBTB26 GMDS CALM1 HIRA HSPA1A STAM DPYSL2 RAP2B EAF2 SS18 ZNF639 ATIC SERPINI1 TKT TRAF7 ZNF226 ENSA NEUROD4 RPS6KA5 MX2 ARIH1 GPR18 IFIT1 IL13RA1 ASNS OSBPL1A ZMYM3 ULK2 CCL5 MPPED1 MPP1 SMAD7 MYC GART RBM25 ADAM10 ABCC10 RPL3 OFD1 CAPNS2 NDFIP1 BEX1 SRSF7 ZRSR2 SETBP1 WAC TLR8 PQBP1 PLCL2 SOCS2 CKLF KDM4B IFIT2 ARPC5L NSG1 PLSCR1 CCT2 ADORA2A MS4A1 ATP6V1C1 ZNF275 HOOK3 NR4A2 ATP13A3 TIMM23 SRPK2 KMT5B DAZAP2 GALC OSGIN2 HNRNPA3 AIMP1 SNIP1 MX1 RNF103 DNAJB11 GNLY TBC1D12 ZNF177 IFRD1 SLC27A2 PEX7 DUSP3 PIP4P1 LTBP1 TMED2 MIP SOCS3 ANKRD22 NAA15 KLF3 BCL6 CKS2 ING4 SFR1 UCHL5 LYRM2 GLUL STK38L MYL9 PER1 ZBTB11 ODC1 TSHZ1 PELI1 TRIM52 FBXO21 LPXN G3BP2 GZMM ENPP4 ARPC4 ADAM8 SKAP1 CPEB2 RUVBL1 PFDN4 GSKIP MUC6 PRNP ZNF267 EOMES DTX3L ZBTB20 UBE2D2 PIGC SMOX ITGB3 NSMAF PTP4A1 STOM NUCKS1 HERC5 TRIM41 EPOR ATP1B1 P2RY10 MS4A7 SPINT2 NPHP3 KMT2A TXNDC5 AIF1 CDKN3 ITGA6 SENP7 TAF5L BBS5 S100A9 ZC3H7A POU2AF1 TGFB1 PRIM1 PLCB1 UBR2 EHBP1 RHOBTB3 FN1 ELF1 ARHGAP24 ID2 TAOK3 NUDT13 DNAJB9 HADHA SPATA6 BCL3 FHL2 UBE2D1 PRXL2A ISG20 MEIS1 AREG PRPS1 SIGIRR PIGF CXCL10 TERF2IP TREML1 SAV1 SYT11 COL11A1 SYNCRIP CDC50A ANKRD28 COG6 HK3 MTRF1 DUSP10 DAPP1 ETS1 RAD17 H2BC21 SEC61A2 TTC33 KAT2B DDHD2 BTG2 SCARB2 CLCN3 IRF9 CMAS ZBTB16 MRTFB FECH SLC25A32 USF3 CMA1 TENT5A DNAAF9 MAPK13 PRF1 GATM ITK OXR1 PHF20L1 ARID5B THBS1 ADAR ERMARD ABI2 PACSIN2 RPF1 CMPK1 KIAA1549 VPS35 TLR4 SNX21 COL8A2 DDX42 KATNBL1 ETFB RC3H2 RNASE2 GTPBP8 SCO2 DHX9 PTAFR NLRC3 LPAR6 RBMX MEF2C U2SURP CTBP2 DUSP1 POLI OGA MAP3K7CL TAF1A NFYB BICD2 MNDA ADRB1 RRAS2 TLE1 SERINC3 IL6ST COIL TNPO1 MAPK6 JUNB EIF5A RTN1 JUND DTNBP1 DGKA FOXN3 GOLPH3 IPO7 MYCT1 NEDD9 ZNF45 MINDY3 CSNK2A2 OSTF1 PKIG METTL9 PEX16 RHAG IGL SNX9 TLNRD1 EHD4 BCL11A TAPBPL CDK5R1 MAP4K4 SFMBT1 MAP1LC3B PITPNC1 CD83 DDX54 GPR137B ALOX5AP TAF1 RBX1 UBASH3A DLK1 MMP8 STAP1 THRB EGR2 ZFP62 RAB8A OAS1 EIF5 STK39 MAN1A1 SH3KBP1 NT5DC1 PRRC2C TRAPPC2B FRYL NR1D2 PHF10 PDE4D HLA-DPB1 DDHD1 BAX ASAH1 NFYC PPP6R1 VAMP2 JADE1 RTTN ARL5B KLF7 SSPN UBE2G2 PDS5A TCEAL9 CCDC50 IFITM1 GZMH TSC22D1 BTLA IGF2BP2 TAX1BP1 DCAF8 GATA3 UBE2A NCOR1 BTN2A2 H2BC14 TLR10 RAMACL KIFAP3 ITGB2 TRIM38 CCDC186 COXFA4L3 IKBKB RAB28 AKAP13 ENO1 DNAJC10 RUNX3 KIF5B CBFA2T3 ERCC5 ZMYND11 ATP11C ALAS2 OGT SYTL2 RRM1 CDC42SE2 LST1 EML4 PDCD4 SAXO6 MAT2A SESTD1 RALGAPA1 STT3A SLC12A6 LGALS3BP ACVR1B ARV1 TXNDC15 XAF1 RNF6 BANP SLC15A2 RAMP1 RIOK2 MAFB ALG6 CAB39 IGF2R AGO2 MT2A WDR1 PTPN22 HIC2 UHMK1 ASH1L ARHGAP35 PHF11 TAF5 ZDHHC3 PI4KB GADD45A DYNLRB2 F2RL1 TFDP2 CCNT2 TPK1 AKAP10 LRIG1 GPR183 LAIR1 PSTK FRG1 PDHB CEP76 S100A4 NEXN SLC75A1 CPQ PARP12 RAB2A KLHL28 PTX3 DNAJB1 RBSN MTURN STAT6 NIN CLK1 CD163 PIM1 TMEM11 MTA1 ABCC5 XRCC3 UTP4 ZDHHC16 YPEL1 BCAT1 HSPH1 HBB SELP CEP41 PLEKHO1 RBM18 FBXO5 PIK3CG RAI1 RELCH N4BP2L1 GADD45B STK17B ANXA5 PNOC MCAM PDE4B GLS MYADM ARL4A BEX4 HBG1 TMEM14A ZNF12 POGLUT1 EXOSC9 PNMA1 CLDN5 PEX3 PTER PRKAR1A RABGGTB ZBTB43 ZC3HAV1 CDK8 SASH1 TOB1 ZNF410 RORA ANAPC2 ATF1 FBXO6 SMC3 AKR1B1 VAMP1 HBP1 CD93 RANBP9 APC ZNF548 LRIG2 HMGCR H1-0 NFAM1 AP2B1 CCL3 MLLT3 OGFRL1 HBA2 VAMP7 SRSF5 OLFM1 KLRB1 IFT74 ALCAM THOC5 FBXO7 PHF1 PANX1 STK4 HLA-DOB PPM1E GZMK ACBD3 DENND2A TNFSF10 SCML2 RALGDS CDC42 LFNG SVIL RGS18 RAPGEF2 CBX5 PPP4R3A STAU2 MCL1 STIP1 AKT3 CPAP ATG4B AHSA1 HMOX1 ANXA4 ARPP19 CHMP4B RRN3 F12 ITGB1 CASK VEZF1 ATXN1 FOXO3 ZNF274 CTTN CAPZA2 ILF2 ZEB1 CHD7 TP53INP1 SAMHD1 CMTR1 HNRNPH3 PTEN KPNA2 RAB40C GUSB FBXO34 NTAN1 PRKAR2B FAM13A MMP24 PPP3CB GUCY1B1 TCF4 GSTO1 TTC3 NDEL1 OAS3 NXF1 MYLIP G2E3 DCTN4 TNFSF13B CD24 IL2RB BMP2K PLEK H4C8 EMSY SELENOW LRRFIP1 SETD7 JAK2 ABHD12 RTCB BANK1 HYI ABRAXAS2 KBTBD2 EVA1C FMNL2 NAAA ATG2B ZBTB10 MS4A6A FADS3 RBM17 PPM1B OASL ATP10D CD59 RBM5 SEPTIN2 EIF2B3 TMEM9 FABP5 TOX2 GSK3B PSMD10 SLC25A37 ACVR2A AMY2B PRKCH SOCS7 SLC33A1 ITGAM ECHDC1 RPE SLC16A6 GRK4 SAMD9 SCAF11 MUC19 SPAG16 HNRNPC PARVB MAPKAPK2 NME7 GPD1L FCRLA ZBTB32 LILRA1 SELENOP EIF3G EIF4G3 ITGB5 FLOT1 FGL2 TNIK DIRAS2 ARHGAP18 SOX5 MYEOV IKZF5 ANAPC5 MYOZ2 HSF2 IFI44L MMP9 EPC2 LRPPRC PCMT1 ANKH GAL SERPINB8 TPM2 SPIB RAB11FIP2 GNAI2 GP5 KPNA1 PRP4K CDADC1 CYP2R1 G0S2 CAVIN2 CSNK2A1 FKBP1A FOSL2 SGK1 TIMP1 NUTF2 UBE2N GABARAPL2 PTPRE PROM2 PAPOLA LINS1 PTBP1 NR4A3 TTC17 RPS21 KLF2 ITGAL RASGEF1A ING3 OSBPL10 EID1 TPRKB MTRF1L FOCAD MTAP NPTN FUS ATF7 KDM6B BNIP2 PPP3R1 TMEM230 PPP6C WTAP DORIP1 KLRD1 EPSTI1 SRSF10 NOL4L CARF RPS6KA2 ERLIN2 CHD2 MIB1 POLR1C CCR1 AP1S2 HERPUD1 KBTBD4 PGAP3 RALGAPB XPO1 IRS2 HTATIP2 PKIA TNFRSF21 MEF2D INPP4B FBXW7 NREP ITPKB RBBP6 ZNF14 SERF2 SCAF4 CD247 TRIP13 IL1B DMD SNRPN ITCH KLRC1 DEF6 CADM1 ZDHHC11 CD3G ANAPC16 SYTL1 ZNRF2 TSPYL5 GOLIM4 EIF1AX RARS2 HAUS3 API5 RHOG SFPQ LY6G6D ZDHHC13 BIVM NAP1L1 NEK9 PAIP2 IRF2BP2 FCGR3A PAQR5 TMEM181 USP34 GZMB PLK2 CNOT8 PROS1 NKG7 IFIT3 MED12 ATP6V1D MCUR1 YWHAZ DHX40 CA13 F5 LTF RASGRP2 SAP30L GNAO1 USP1 KLF6 STRN ST7L USP10 ITSN2 INSR FCN1 TSLIG1 WIF1 ID3 NUP155 CD1C CD48 FEN1 SOD2 ANK3 DAPK1 CTSW NDUFAF7 TENT2 PELO MMD CYTH1 MTPN UNG POU2F2 UBE2S SPAG9 MSH6 TWF1 RRAGC KCTD20 PRLR RRM2 POLR2B TNFSF8 MRPL1 IVNS1ABP DAAM1 RASA1 GOPC BHLHE40 ETV3 DDA1 DRG2 PRKACB NLK ZNF831 PIP5K1A AQP3 MARCKS TUBB1 STK26 DOK3 GGA2 SRSF8 MAP4 ZXDA SNTB1 BLM CNOT2 EGLN1 CSTA FAM117B PIK3CA NR2C2 VAMP3 AVPI1 TRAF3IP3 EIF2AK2 ZBTB21 ZNF22 HSPB6 SMR3B ILF3 PAXIP1 DPP4 WIPF1 CALU CANX TRIM14 CNOT9 NAV1 CIRBP TNFSF13 FNBP1L CCNJ WSB1 M6PR DDX50 FKBP11 RASA2 C1orf52 LY86 RAC2 SIPA1L2 SLC44A1 NAMPT MT1E RAB11A ADAM23 DR1 EIF4A2 RAB5A CMC2 ARIH2 SRP72 RARRES1 RBM15 RPL38 PRKD3 ISG15 ARMC8 LCORL RASGEF1B PDCD6 LTAP1 ADSL TOR1AIP1 LRRK1 GBP2 MYEF2 HAT1 SMCO4 MIMS2 HNRNPR NPEPPS CDV3 NRGN ZBTB35 PDLIM5 KYNU TBPL1 SLC12A2 EIF5B C21orf91 ACTR2 CST6 MEX3C SPN TPM4 DNAJB6 TGFBI CXCL8 RDH12 FGD6 PARP11 CLIP1 BAMBI METTL3 SET KLHDC3 CCDC28A CDC25B CD19 PRKD2 ZMYM5 RNF19A ITGA4 PDS5B ZNF555 TNRC6A TRIM13 PPTC7 SIVA1 PPP2R2B WIPF2 CD8A MYOF ACAD9 TRIB2 NRAS SMARCA2 HLA-B FBXO33 GALNT1 TRPC1 TFCP2 ATF3 CFL2 VCAN H2AZ2 PDZRN3 GTF2E2 DIP2A PPP1R15A CDK13 TRIM45 NFKBIZ HRK HYCC1 CPD NRM FEM1B CDC42BPA RPS3 EDNRB CD27 PRKCB EIF4A3 MOSPD1 GNS MPEG1 ZNF248 QKI RHOU PTPN4 MTFR2 FLOT2 SLC30A1 RCHY1 CMTM6 NAA35 ZNF280D GNB1 ASXL2 ARMC12 GEMIN7 ADA OSBPL5 MED6 STARD3NL RBM38 HBD FANCD2 PSTPIP2 PPP3CA RXYLT1 MTF2 AGPS CFLAR CCR2 HEG1 RNASE6 SREK1 TANK NBEAL1 NDC80 HERC4 SPG7 JUN WBP11 MDM4 AZI2 PILRB RASGRP1 MSH2 XRN2 PAICS CRTAP EIF4E GSN EZR MRPL17 TGFBR3 ARMCX3 CD99 SETDB2 ZCCHC14 ZNF300 MLLT10 ITSN1 USP12 DEFA1 PTGS2 ZMYM2 WARS1 KIF2A HLA-DQB1 IFI16 ADD3 ATP8B2 HOXB6 RGS2 CBLB CLYBL CORO1A CCP110 S100A8 S100A6 DDIT4 ACTB UBE2C NUDC ASAP1 TRPS1 RGS10 C9orf78 TOGARAM1 NECAB1 ZNF367 LGALS9 RABEP1 SAT1 TCF7L2 ZNF266 RAP2A DPH3 SIGLEC11 PLA2G7 RUFY1 CSRNP1 MBP ACOT2 RGCC RNF144A GABPB2 GCH1 PFN2 CLEC1B TUBGCP5 CCNL2 THAP12 COPS2 DUSP6 PRTFDC1 MAPK1 ASRGL1 ACP1 FAM3C PSEN1 PURA GRK5 XPOT MTCP1 RBAK LY75 IL1RN SLC7A7 HDDC2 HSPA4 FKBP5 STMN3 SKIC3 STON2 SNCA MAP2K3 ZNF292 MT1F ZMYM6 NOCT ZCCHC2
Column: 1743-422X-6-20-S2.xls-pre_blood_notliver_re-Unnamed_1
Caption: expression in liver and in blood for the virulently-infected monkeys (Figure 1; Additional Files **2**)  Additional File 2Lists genes from the Venn diagram of Figure 1 in the form of 2751 probe sets. "Pre" means they were expressed in the pre-viremic stage (day 1–3) in blood, but not in liver  Click here for file

Paper: PMC2657139 (part 1 of 3)
